Paper: PMC6200036
Source: Rummagene, which extracts columns of genes from supplementary tables. Genes are given as human symbols even where the study used another organism, and not in the table's order.

Column: fimmu-09-02422.nxml--Gene
Caption: the NLRP3 gene, which result in increased constitutive activity of the intracellular sensor protein (**1**)  Possible contributions of autonomous and hyperinflammatory states to the clinical findings of common monogenic autoinflammatory disorders with putative scores based on the characteristics of clinical findingsNLRP3MEFVNOD2MVKTNFRSF1A
Genes (5): NOD2, TNFRSF1A, MEFV, MVK, NLRP3
